Paper: PMC3431929
Gene lists read by software from the paper's tables and supplementary files (Rummagene). Names were converted to human gene symbols, whatever the organism studied; row order is not kept.

Column: supp_E12-03-0213_CombinedSupMats.pdf-0-Unnamed_0; supp_E12-03-0213_CombinedSupMats.pdf-0-Unnamed_11
Caption: Supplemental Materials
Genes (36): IFNA10, KLF13, FUS, GPR88, MUSK, CD8B, LCK, KLK4, BAK1, GPC1, MSX1, IL2RB, PARP1, PTPRB, CCNA1, EXO1, CDC25B, CASP3, CEBPE, USP13, INPP1, PTPN11, PTK2, AKT1, GRM6, MMP8, NCAM1, MAST2, ALOX15, PVR, JAK2, HDAC4, MASTL, GPX4, IFNA1, PAK3
